Gene lists read by software from the paper's tables and supplementary files (Rummagene). Names were converted to human gene symbols, whatever the organism studied; row order is not kept.

Genes (765): ADA, ADIRF, ADM, AGR2, AGR3, AGT, AKAP12, AKIRIN1, AKR1C1, AKR1C2, ALCAM, ALDH1A1, ALDH8A1, ALOX5AP, ANKRD22, ANKRD37, ANXA1, ANXA13, ANXA2, ANXA3, AP1S2, APOBEC3A, APOD, APOE, AQP1, AQP5, ARC, AREG, ARHGDIB, ARHGEF25, ARL4C, ARL4D, ARL6IP1, ASCL1, ASCL2, ASF1B, ASNS, ASPDH, ASPM, ASRGL1, ASS1, ATAD2, ATF3, ATF5, AURKA, AURKB, AVP, AZGP1, B2M, BASP1, BCAM, BCAT1, BEST3, BIK, BIRC3, BIRC5, BLVRA, BPIFA2, BPIFB1, BPIFB2, BPIFB4, BRD3, BST2, BTG2, BTG3, BUB1, C1QL1, C2CD4B, CA9, CACNA1A, CACNG1, CALB1, CALB2, CALCA, CALML3, CALML5, CAMK2N1, CAPG, CAPS, CBX1, CBY2, CCDC88A, CCN1, CCN2, CCNA1, CCNA2, CCNB1, CCNB2, CCND1, CCND2, CCNE2, CD24, CD274, CD3D, CD3E, CD44, CD47, CD55, CD69, CD74, CD84, CD9, CD99, CDA, CDC20, CDCA3, CDCA5, CDCA8, CDK1, CDK2AP1, CDK4, CDKAL1, CDKN1C, CDKN2D, CDKN3, CEACAM6, CEBPD, CENPA, CENPE, CENPF, CENPM, CENPU, CENPV, CENPW, CEP55, CFH, CFHR1, CGA, CH25H, CHD5, CHGA, CHGB, CHL1, CIB1, CKAP2, CKAP2L, CKB, CKS1B, CKS2, CLDN11, CLDN5, CLIC3, CLSPN, CLU, CMBL, CMIP, CMSS1, CNIH1, CNIH2, CNTNAP2, COCH, COL1A1, COL1A2, COL3A1, COL6A2, COTL1, COX7B2, COXFA4L2, CRABP1, CRABP2, CRIP1, CRIP2, CRYAB, CRYM, CSRP2, CST1, CST7, CTXN1, CXCL1, CXCL14, CXCL17, CXCL2, CXCL3, CXCL6, CXCL8, CYBA, CYP19A1, CYP27B1, DACT1, DAPL1, DCBLD2, DCN, DCX, DDAH2, DDIT4, DEK, DEPDC1, DHRS2, DIRAS3, DLGAP5, DLK1, DLX1, DLX2, DLX5, DLX6, DMC1, DNAJB1, DNAJC15, DPEP3, DSP, DTX3, DUSP1, DUSP2, DUSP5, DUSP6, DYNC1I1, E2F1, ECM1, ECT2, EEF1A2, EEF1D, EFEMP1, EFHD1, EGR1, EGR2, EGR4, EIF4EBP1, EIF5A, ELAVL3, ELAVL4, EMX2, ENC1, EPDR1, ERN1, ETFRF1, EVI2B, EVL, EXOSC10, EYA2, F10, FABP5, FAM111B, FBXO32, FBXO5, FEN1, FEV, FEZ1, FGF1, FGF6, FGFBP2, FHL1, FIBCD1, FKBP2, FMR1NB, FN1, FOLR1, FOS, FOXG1, FSCN1, FST, FXYD3, FXYD5, FXYD6, FZD9, G0S2, GABRA4, GAD2, GADD45B, GADD45G, GAL, GALP, GDAP1L1, GDF15, GEM, GHRH, GJA1, GLUL, GMFG, GMPR, GNG11, GNG2, GNG3, GNG8, GNL2, GNRH2, GPC3, GPR183, GPX2, GPX3, GRN, GRP, GSTA1, GSTP1, GTSE1, GTSF1, GZMB, H1-10, H1-2, H1-3, H1-4, H1-5, H2AC16, H2AC17, H2AC20, H2AC6, H2AC8, H2AX, H2BC11, H2BC18, H2BC9, H3C2, H4C3, H4C5, HBS1L, HCLS1, HCST, HEPACAM2, HES1, HES4, HES6, HHLA2, HJURP, HLA-A, HLA-B, HLA-C, HLA-DMA, HLA-DMB, HLA-DPA1, HLA-DPB1, HLA-DQA1, HLA-DQA2, HLA-DQB1, HLA-DRA, HLA-DRB1, HLA-DRB5, HLA-E, HLA-F, HMGA1, HMGB1, HMGB2, HMMR, HMSD, HOPX, HOXB2, HOXB5, HSPA1A, HSPA1B, HSPA2, HSPA6, HSPB1, HTATSF1, IAPP, ICAM1, ID3, IER2, IER3, IFI27, IFI44L, IFI6, IFIT1, IFIT2, IFITM2, IFITM3, IFT57, IGFBP2, IGFBP3, IGFBP4, IGFBP5, IGFBP7, IL20RA, IL32, IL6, INSM1, IRAG2, IRF8, IRX1, IRX2, ISG15, ISL1, ITGA2, ITGB2, ITGB6, ITLN1, ITPKA, JCHAIN, JPT1, JUN, JUNB, JUND, KCNK9, KCNMB2, KCNQ2, KIF14, KIF1A, KIF20B, KIF23, KIF2C, KIF4A, KIFC1, KLF14, KLF4, KLF6, KLK1, KLK11, KLK12, KNSTRN, KPNA2, KRAS, KRT15, KRT17, KRT19, KRT23, LAMA4, LAPTM5, LBH, LCN15, LCN2, LDHB, LEF1, LGALS1, LGALS3, LGALS3BP, LGALS4, LHX1, LHX6, LILRA2, LIMD2, LIMS1, LIPA, LMO3, LPAR6, LPCAT1, LRRK2, LTB, LY6H, LY96, LYZ, MACROH2A2, MAD2L1, MAFB, MAGEA4, MAGEB2, MAL, MAP1B, MARCKS, MARCKSL1, MCM7, MCTP2, MDK, MDM2, MEOX2, MEST, MET, METTL1, MGP, MGST1, MKI67, MMP3, MMP7, MND1, MPP1, MROH8, MS4A15, MSMB, MT1E, MT1F, MT1G, MT1H, MT1M, MT1X, MT2A, MT3, MTHFD2, MVP, MX1, MXD3, MYB, MYBL2, MYC, MYCL, MYDGF, MYEOV, MYL9, NACA2, NALF1, NAXE, NBEAL1, NDC80, NDRG1, NECAB1, NEFM, NEK2, NEUROD1, NEUROG3, NFATC4, NFIB, NFKBIA, NGB, NHLH2, NLRP1, NMU, NNMT, NOL4, NPC2, NPPA, NPPC, NPW, NR4A1, NR4A2, NRN1, NSG1, NTM, NTS, NUDT11, NUF2, NUPR1, NUSAP1, OAS1, OR2B6, OS9, PABPC4, PAEP, PAGE1, PAGE2, PAGE2B, PAGE5, PALM, PANX2, PAX4, PAX6, PBK, PCK1, PCLAF, PCNA, PCP4, PCSK1N, PCSK2, PDIA2, PDK4, PDLIM4, PEG10, PFKFB3, PGAM2, PHGDH, PHGR1, PHKG1, PHLDA2, PIGR, PIMREG, PIP4K2C, PIPOX, PKIB, PLAAT4, PLCG2, PLK1, PLK2, PLS3, PLTP, PMAIP1, PNMA5, PON3, POU3F1, PPP1R17, PPP1R1B, PRAME, PRB3, PRC1, PRKCB, PRL, PRODH, PRPS2, PRSS1, PRSS2, PRSS33, PSIP1, PSRC1, PTGDS, PTGER3, PTH2, PTN, PTTG1, PVALB, RAB34, RACGAP1, RAD51AP1, RALYL, RAMP1, RAMP2, RAMP3, RASD1, RBP1, RBP7, RCAN2, RCN1, RGCC, RGS1, RGS10, RGS16, RHOJ, RIPPLY3, RNASEH2A, ROBO1, ROPN1B, RRAD, RRM1, RRM2, RTBDN, RTN1, RUMY4, RXRG, S100A10, S100A11, S100A14, S100A16, S100A2, S100A4, S100A6, S100A8, S100A9, SAA1, SACK1D, SARDH, SAT1, SAXO6, SCG2, SCG5, SCGB1D1, SCGB1D2, SCGB2A2, SCGB3A1, SCGN, SCN2A, SDC2, SDC4, SDCBP2, SDR16C5, SEC11C, SELENOP, SELENOW, SERPINA1, SERTAD1, SET, SF3A3, SFTA2, SFTPB, SFTPC, SFTPD, SGO1, SGO2, SH3BP4, SHD, SIGLEC15, SKA1, SLC16A3, SLC35E3, SLC39A4, SLPI, SMAD9, SMC2, SMC4, SMIM10L2A, SMIM18, SNCG, SOX11, SOX2, SOX4, SP8, SPAG5, SPANXB1, SPC24, SPC25, SPMIP8, SPOCK3, SPON2, SPX, SRGN, SST, SSTR2, STC1, STMN2, STMN4, SYT8, SYTL4, TAC3, TACC3, TAGLN, TAGLN2, TCEAL2, TCEAL6, TCEAL7, TCF19, TCF4, TENT5A, TESC, TFF1, TFF3, TGFBI, TGIF1, THBS1, THRB, TIAM2, TIMP1, TIMP3, TK1, TM4SF1, TMC5, TMED10, TMEM106C, TMEM176A, TMEM176B, TMEM98, TMPO, TMSB15A, TNFRSF12A, TNFRSF4, TNFSF10, TNFSF13B, TNNI1, TNNT1, TOP2A, TPH1, TPX2, TREM1, TRH, TRIB3, TRIM22, TRIP6, TRIT1, TRMT9B, TROAP, TSC22D3, TSPAN1, TSPAN31, TSPO, TTC9B, TTK, TUBA1A, TUBA1B, TUBA1C, TUBA3C, TUBB, TUBB2B, TYMP, TYMS, TYROBP, UBE2C, UBE2S, UBE2T, UHRF1, UNG, VAMP5, VCAN, VCX, VCX2, VCX3A, VCX3B, VEGFA, VGF, VIL1, VIM, VSTM2L, VTN, WFDC2, WLS, YBX3, ZFP36, ZFP36L1, ZG16B, ZIC2, ZMAT4, ZNF331, ZNF90, ZSCAN5A, ZSCAN5B, ZWINT
Column: 12967_2026_8146_MOESM1_ESM.xlsx-Supplementary_Table_S4-Gene_short_name

Paper: PMC13277007
